Paper: PMC6496301
Gene lists read by software from the paper's tables and supplementary files (Rummagene). Names were converted to human gene symbols, whatever the organism studied; row order is not kept.

Column: CPR-52-e12539-s002.docx-0-Gene_name
Caption: using the RevertAid First Strand cDNA Synthesis Kit (Thermo Scientific, Shanghai, China). Primers (Table **S1**)  Click here for additional data file
Genes (11): ALPL, BMP2, CCNB1, CDC20, CDK1, CDKN3, CEBPA, CEBPB, CFD, COL1A1, MCM5
